Paper: PMC9174800
Gene lists read by software from the paper's tables and supplementary files (Rummagene). Names were converted to human gene symbols, whatever the organism studied; row order is not kept.

Column: Table_1.DOCX-1-Gene_ID
Caption: 38 young (5–8 months) and 29 aged (21–26 months) male rat hippocampal tissue samples (**Supplementary Table 1**)  Click here for additional data file
Genes (527): A2M, AADAT, ABCA3, ACER2, ACO1, ACSL3, ACSS2, ACTR1A, ACVR2A, ADAM11, ADCY5, ADGRE1, ADPGK, AEBP1, AFF1, AGRN, AGT, AGXT2, AIF1, ALB, ALDH16A1, ALDH1B1, ANLN, ANP32B, ANXA3, ANXA4, ANXA5, AP2M1, AP2S1, APCDD1, APOD, ARF5, ARHGDIG, ARHGEF10, ARRDC2, ATP6V0E1, ATP6V0E2, B2M, B3GAT2, B3GNT2, B4GAT1, BCAN, BCAS1, BCL11B, BHLHE22, BHLHE41, BLMH, BLNK, BMP6, BOK, BTBD10, C1QA, C1QB, C1QC, C3, C4A, CACNA1A, CACNA2D3, CALML4, CAMKV, CAPG, CAPN2, CARS1, CCDC120, CCDC81, CCN2, CD200, CD302, CD33, CD53, CD63, CD74, CD82, CD83, CDC40, CDC42, CDH13, CDH23, CDHR2, CDIPT, CFH, CHD3, CHI3L1, CHN2, CIB1, CLDN10, CLDN11, CLU, CMBL, CNDP1, CNRIP1, COBL, COL4A1, COL4A5, COL5A3, CPEB1, CPPED1, CPSF4, CREBRF, CRLF1, CRMP1, CRYAB, CRYM, CSF1R, CSRP1, CSRP2, CSTB, CTNNA2, CTNNB1, CTSA, CTSB, CTSD, CTSH, CTSS, CTSZ, CYB5R2, CYP51A1, CYSTM1, CYYR1, DAB2, DCAF7, DCN, DCTD, DDB2, DDHD1, DDT, DECR1, DHRS4, DLL1, DNAJA1, DNAJB11, DPP3, DSTN, DUSP18, DYNLL1, DYNLT1, EGLN3, EHBP1, EIF4A1, ELP1, ELP6, EMC6, EMID1, ENO1, ENPP4, ENTREP1, EPDR1, EPHA3, EPHA5, EPRS1, F2R, F3, FABP5, FAH, FAM177A1, FAT1, FBLN2, FBXW9, FCER1G, FCGR2A, FCGR2B, FCGR3A, FEZ1, FGF13, FGF9, FGFBP3, FGL2, FLCN, FN1, FSTL5, FUBP1, FUCA1, FXYD1, FXYD3, FXYD5, FXYD7, FYN, GADD45B, GALM, GALNT11, GALNT6, GAMT, GAP43, GCA, GCSH, GDF10, GFAP, GIPR, GLRA2, GLRX3, GLRX5, GNG2, GNG3, GOLM1, GP1BB, GPATCH4, GPLD1, GPNMB, GPR137B, GPR162, GPR84, GPRC5B, GRN, GRXCR1, GSPT2, GSTA1, GSTP1, GUSB, H3-3B, HAPLN2, HDAC6, HES5, HEXA, HEXB, HHATL, HPRT1, HPS1, HPS3, HSBP1, HSD17B11, HSPB1, HTRA1, ID4, IGF1R, IGF2, IGSF1, IL18, IL33, ILDR2, IRF9, ISCA1, ITGA11, ITGB2, ITGB5, ITIH3, KANSL2, KCNJ16, KCNMB4, KDELR3, KDM2B, KIF2A, KLHDC7A, KLHL5, LAMP2, LAP3, LAPTM4B, LAPTM5, LCAT, LDHA, LGI4, LILRA3, LIX1, LMO2, LMO4, LMOD1, LPL, LRRC59, LRRTM1, LXN, MAGED1, MAL, MAOB, MAP7, MARCHF2, MARCHF3, MAST4, MCM7, MEST, MGST1, MICAL1, MKNK1, MLC1, MLLT11, MMP14, MOXD1, MPC2, MPEG1, MPHOSPH6, MPZL1, MSN, MT2A, MTMR10, MTPAP, MYADM, MYCN, MYH14, MYL6, MYO16, MYO5B, MYRF, MZT2B, NALF2, NCKAP1L, NDN, NDRG1, NDUFA9, NEDD8, NFE2L2, NHERF2, NIBAN2, NNAT, NOLC1, NPC2, NPPA, NPR2, NREP, NT5E, NUDT2, OAF, OTUD7B, OXCT1, OXSR1, P2RY12, PACSIN3, PADI2, PAIP2B, PALMD, PAQR6, PAQR7, PARP4, PCDHB12, PCDHB9, PCSK6, PDE8A, PDHX, PDK1, PDLIM1, PDLIM4, PDRG1, PEPD, PHLDB1, PHOSPHO1, PHYHD1, PIGX, PIR, PLA2G12A, PLA2G4A, PLAAT3, PLAG1, PLD4, PLEC, PLEK, PLEKHB1, PLIN4, PLPP2, PLS1, PMEL, PMP22, PNLIP, POLR2G, PON2, PPP1R10, PPP1R1B, PPP2R2B, PPT1, PRDM8, PREP, PROM1, PRTFDC1, PSMB8, PSMD8, PSME1, PSME2, PTP4A3, PTPDC1, PTPN11, PTPRB, PTPRO, PYCARD, QDPR, RAB6B, RALYL, RAP1GAP, RAPGEF3, RASGRP3, RASSF4, RCAN2, REEP1, RENBP, REXO2, RGS14, RGS5, RHOT1, RIDA, RIN2, RLBP1, RNASET2, RNF128, RNF145, RNF180, RNF41, RNF6, RNPEP, RRAGA, RRAS2, RTN1, RYBP, S100A13, S100A4, S100B, SALL1, SCAMP1, SCN4B, SCPEP1, SEMA3C, SERF1A, SERPING1, SEZ6, SFXN1, SFXN3, SGK1, SGK3, SHC4, SIGLEC5, SKAP2, SLC15A2, SLC15A4, SLC17A7, SLC25A13, SLC25A33, SLC2A3, SLC31A1, SLC35D3, SLC39A10, SLC3A2, SLC49A4, SLC66A3, SLC6A1, SLC7A1, SLCO1A2, SLCO1C1, SMAD3, SMAP1, SMARCE1, SMOC1, SNAPC2, SNAPIN, SNCA, SNX5, SORCS2, SORT1, SOX17, SPOCK3, SQOR, SRA1, SREBF1, SRPRB, ST3GAL6, ST8SIA3, STAT2, STIP1, STMN2, STRADB, STRN, STX1A, STXBP3, SUCLA2, SULT4A1, SUN2, SYMPK, SYN1, TAF13, TCFL5, TDG, TEK, TFRC, TGFA, TJP2, TM7SF2, TMBIM1, TMED10, TMED4, TMEM163, TMEM176A, TMEM176B, TMEM255A, TMEM38A, TMEM63A, TMOD1, TMT1A, TMUB2, TNNC2, TNXB, TP53BP2, TPGS1, TPP2, TRAF3, TREM2, TRIB2, TRIL, TRIM27, TRIM34, TSC22D4, TSPAN12, TSPO, TST, TTC9B, TTYH3, TUBA4A, TUBB2A, TUBB2B, TUBB3, TUBB4B, TXLNA, TXNDC16, TYROBP, UBA1, UBL4A, UBR7, UGT8, USO1, USP54, USP7, VANGL2, VKORC1, VTN, VWC2, VWF, WIPI1, XPO7, YKT6, ZC3H8, ZDBF2, ZDHHC16, ZFAND3, ZNRF1, ZYG11B

Column: Table_1.DOCX-3-Gene_ID; fnins-16-915907.nxml--Gene_ID
Caption: 38 young (5–8 months) and 29 aged (21–26 months) male rat hippocampal tissue samples (**Supplementary Table 1**)  Click here for additional data file
Genes (19): AIF1, C1QA, C1QB, C1QC, CD53, CD74, CSF1R, CTSS, FCER1G, FCGR2A, FCGR2B, FCGR3A, FGL2, ITGB2, LAPTM5, MPEG1, PLEK, TREM2, TYROBP
